Gene lists read by software from the paper's tables and supplementary files (Rummagene). Names were converted to human gene symbols, whatever the organism studied; row order is not kept.

Genes (20): DIRAS3 FAM50B FANCC GET1 GNAS GRB10 HTR5A IGF1R IGF2R L3MBTL1 MEST NAP1L5 PEG10 PEG3 PLAGL1 RB1 SNU13 SNURF WDR27 ZFAT
Column: 41467_2017_639_MOESM4_ESM.xlsx-Liver_cell_lines-gene; 41467_2017_639_MOESM4_ESM.xlsx-Lung_cell_lines-gene; 41467_2017_639_MOESM4_ESM.xlsx-Breast_cell_lines-gene
Caption: 4.4, whereas internal amplifications are on average 8.5 Mb with >9 copies (Supplementary Data **3**)  Supplementary Data 3

Genes (19): DIRAS3 FAM50B FANCC GET1 GNAS GRB10 HTR5A IGF1R IGF2R L3MBTL1 MEST NAP1L5 PEG10 PEG3 PLAGL1 RB1 SNU13 SNURF WDR27
Column: 41467_2017_639_MOESM3_ESM.xlsx-BREAST_cell_lines-Imprinted_DMR; 41467_2017_639_MOESM3_ESM.xlsx-TGCA_BRCA-Imprinted_DMR; 41467_2017_639_MOESM3_ESM.xlsx-LUNG_cell_lines-Imprinted_DMR; 41467_2017_639_MOESM3_ESM.xlsx-TGCA_COAD-Imprinted_DMR; 41467_2017_639_MOESM3_ESM.xlsx-COLON_cell_lines-Imprinted_DMR; and 2 more
Caption: cytogenetic methods, including SKY karyotyping and standard DNA fluorescence in situ hybridization (FISH) (Fig. 1a–c)(http://www.pawefish.path.cam.ac.uk)**2**  Supplementary Data 2

Genes (7): DIRAS3 GRB10 INPP5F MCTS2 MEST PLAGL1 SNU13
Column: 41467_2017_639_MOESM5_ESM.xlsx-Lung_cell_lines-Supplementary_Data_4_The_frequency_of_CNAs_encompassing_both_imprinted_loci_and_nearby_tumour-supressor_and_oncogenes; 41467_2017_639_MOESM5_ESM.xlsx-Breast_cell_lines-Impinted_loci; 41467_2017_639_MOESM5_ESM.xlsx-Colon_cell_lines-Impinted_loci; 41467_2017_639_MOESM5_ESM.xlsx-Liver_cell_lines-Impinted_loci
Caption: two tumor-suppressor genes that map within the vicinity of the imprinted loci (Supplementary Data **4**)  Supplementary Data 4

Paper: PMC5589900
